Paper: PMC9359365
Gene lists read by software from the paper's tables and supplementary files (Rummagene). Names were converted to human gene symbols, whatever the organism studied; row order is not kept.

Column: KTIB_10_1996830.nxml--Unnamed_0
Caption: expression pattern of the different CLDNs along the entire mouse intestine is summarized in **Table 1**  The expression pattern of different CLDNs along the mouse intestine24,30,58,59CLDN3CLDN4CLDN7CLDN8CLDN12CLDN13CLDN15
Genes (6): CLDN12, CLDN15, CLDN3, CLDN4, CLDN7, CLDN8
